Gene lists read by software from the paper's tables and supplementary files (Rummagene). Names were converted to human gene symbols, whatever the organism studied; row order is not kept.

Genes (24): G6PD IL2 TRPA1 PPARG CRP CD36 TBP HMOX1 CXCL8 PRKAA1 TRPV1 TNF SIRT1 NQO1 IL6 UCP1 SOD1 GSTP1 AKR1C3 GPX1 GCLC FAS ALDH3A1 GCLM
Column: MNFR-70-e70397-s001.docx-0-Gene_symbol

Paper: PMC12848963
